Paper: PMC6599840
Source: Rummagene, which extracts columns of genes from supplementary tables. Genes are given as human symbols even where the study used another organism, and not in the table's order.

Column: MOL2-13-1559-s010.xlsx-Table_S_2-189_common_targets_for_miR-1270
Caption: and TargetScan (TS) (Fig. 6A). All targets of miR‐1270 are listed in the Tables **S2–S3**  Table S3. List of 189 common potential targets of miR‐1270 predicted by 4 databases  Click here for additional data file
Genes (189): AAK1 ABLIM1 ACAD10 ADI1 AFP AHCYL2 AHR AMD1 AMER1 ANAPC7 ANKFY1 APAF1 ARAF ATP10D ATXN1 ATXN7L1 BACE1 BCL11B BET1L BMP8B C15orf40 C1orf174 C1orf21 CACNA1E CAPRIN1 CCDC117 CCNT2 CCNYL1 CD276 CDC42SE1 CDK17 CEACAM1 CEP164 CGGBP1 CGN CHSY1 CLN5 CLTC CNNM1 CNOT6 CNOT7 COL4A1 COPS4 COPZ1 CPEB2 CRTAP CTNND1 DCPS DDX10 DDX6 DENND2C DENND6A DGKE DIXDC1 DLX3 DPYSL3 EDIL3 EIF4B ELMOD2 EPB41L4B FAM114A2 FAM8A1 FAR1 FBXO28 FBXW7 FMO4 FN1 FRS2 GALNT2 GATAD1 GIT2 GLI3 GOLGA3 GXYLT1 HECW2 HEG1 HEXA HMG20A HNRNPU HP1BP3 IKZF2 IL17RD ILF2 INHBB IRF2BP2 ISOC1 ITPK1 KDM2A KIF1B KITLG LIN9 LITAF LYSMD1 LYSMD3 MAN1A1 MAN1A2 MAPK14 MARCHF5 MBNL2 MCC MGA MKX MMP16 MXD1 N4BP2L1 NEUROD1 NFATC2 NFIA NR3C1 OAS2 OLA1 PALM2AKAP2 PCYOX1L PHF8 PIK3CA PIP4K2B PITPNB PLXNA4 POLI POLR1G PPP3R1 PROM2 PSMB2 PTPN18 RAB30 RABGAP1L RASAL2 RBFOX2 REPS2 RFC5 RNF6 SDC4 SEC22A SEC22C SENP5 SEPTIN11 SET SGMS1 SH3BGRL2 SH3PXD2A SHISA9 SLC1A2 SLC25A37 SLC25A38 SLC39A8 SMIM19 SMIM8 SORL1 SPN SPOPL SPTBN1 SRD5A3 STAT2 STAU1 STK4 STX12 SUZ12 SYNJ1 TAF2 TBC1D30 TESC TET3 THOC5 TJP1 TLCD5 TMEM167A TMEM183A TMEM43 TPD52L1 TRNAU1AP TUBB TXNDC17 UBAP2 UBE3B UBL3 UEVLD USP31 USP6NL UTP23 VPS53 WDFY3 WWC1 YTHDC1 ZCCHC14 ZFP30 ZIC5 ZNF397 ZNF618 ZNF875

Column: MOL2-13-1559-s009.xlsx-Table_S1-Unnamed_1
Caption: Table S2. List of all potential targets of miR‐1270 predicted by 4 databases  Click here for additional data file
Genes (436): A1CF AAK1 ABCA3 ABCC4 ABLIM1 ACAD10 ACTBL2 ADCY2 ADI1 ADSS1 AFP AHCYL2 AHI1 AHR AMD1 AMER1 AMZ1 ANAPC7 ANGPTL7 ANKFY1 ANKRD33B ANKRD44 ANTXR2 ANXA3 APAF1 AQP11 ARAF ARID1B ASPH ATF7 ATP10D ATP12A ATXN1 ATXN7L1 B9D1 BAAT BACE1 BCL11B BET1L BMP2 BMP8B BORCS7 C15orf40 C1orf174 C1orf21 C6orf15 CACNA1E CADM4 CADPS2 CALN1 CAMK4 CAPRIN1 CASP14 CATSPERE CBFB CBLB CBLIF CCDC117 CCDC74A CCDC74B CCNT2 CCNYL1 CCR7 CD209 CD276 CD28 CD96 CDC42SE1 CDH11 CDK17 CDKL5 CDRT4 CEACAM1 CELSR2 CEP164 CGGBP1 CGN CHRNB2 CHSY1 CIRSR CLCN3 CLN5 CLTC CNDP1 CNGB3 CNNM1 CNOT6 CNOT7 CNTN3 COL22A1 COL4A1 COPS4 COPZ1 CPEB2 CPNE6 CRTAP CSRNP3 CTNND1 CTSE CWC27 CXCR6 CYSLTR2 DBX2 DCPS DCTN3 DCX DDI1 DDX10 DDX6 DDX60L DENND1B DENND2C DENND6A DGKE DGKH DIXDC1 DLEU7 DLX3 DNAAF3 DOK3 DPYSL3 EDIL3 EEIG2 EIF4B ELMOD2 EMCN ENTPD3 ENTREP2 EPB41L4B EPHA6 EPPIN ETV7 F8 FABP2 FABP5 FAM114A2 FAM120C FAM222B FAM8A1 FAR1 FBXO28 FBXW7 FCGR1A FGL2 FLRT3 FMO4 FN1 FOXO1 FRS2 GALNT2 GATAD1 GCM2 GIT2 GLI2 GLI3 GLIPR1L2 GLRA3 GOLGA3 GPC5 GPR26 GPX6 GRHL2 GSPT1 GXYLT1 HAS1 HECW2 HEG1 HEXA HLA-DOB HLA-DQA1 HLA-DQA2 HMG20A HMGCLL1 HNRNPU HOXC5 HP1BP3 HPSE2 HS6ST3 HSPA13 IKZF2 IL17RD ILF2 INHBB IQCJ IREB2 IRF2BP2 ISOC1 ITPK1 KCNA4 KCNB1 KDM2A KDM7A KIAA1210 KIF1B KITLG KLHDC3 KRT37 KRTAP4-11 KSR2 LAMB4 LAMTOR3 LEP LGI1 LHX2 LIN9 LITAF LMCD1 LNPK LRRC39 LRRC74B LSM8 LYRM4 LYSMD1 LYSMD3 MAN1A1 MAN1A2 MAP3K19 MAPK14 MBNL2 MBNL3 MCC MED17 MED29 MEF2C MEMO1 MGA MIER1 MILR1 MKX MMD2 MMP16 MON1B MPP7 MSANTD3 MTFR1 MUC21 MXD1 MYOCD N4BP2L1 NAMPT NDUFAF5 NEGR1 NEURL1B NEUROD1 NFATC2 NFIA NOL10 NOVA2 NPC1 NR3C1 NUDT16 NUFIP1 NUP98 OAS2 OLA1 OLFM3 OLFM4 OPN5 OR7D2 OTULINL PABIR3 PABPC4 PAK6 PALM2AKAP2 PATE2 PAX5 PCYOX1L PDE1C PDZD2 PHEX PHF8 PIAS2 PIGK PIK3CA PIK3CB PIKFYVE PIP4K2B PITPNB PLCD4 PLCL2 PLXNA4 POLI POLR1G POLR3C POU2F3 PPP3R1 PROM2 PRR23C PRR29 PRSS37 PSMB2 PTPN18 PTPRT PWWP3B QTMAN RAB30 RABGAP1L RAG1 RASAL2 RBBP9 RBFOX2 RBM46 RBMXL1 RBPMS REG1B REPS2 RFC5 RGS7 RHOQ RNF6 SAP130 SARM1 SDC4 SDF2 SEC22A SEC22C SEMA6A SENP5 SET SFMBT2 SGMS1 SH2D4B SH3BGRL2 SH3PXD2A SHISA3 SHISA6 SHISA9 SLC17A8 SLC1A1 SLC1A2 SLC24A2 SLC25A37 SLC25A38 SLC25A43 SLC2A13 SLC2A4RG SLC35F1 SLC39A8 SLITRK2 SMCO4 SMIM19 SMIM8 SNX20 SORL1 SOS1 SPN SPOPL SPTBN1 SRD5A3 ST8SIA6 STAT2 STAU1 STEAP2 STK4 STOML3 STON2 STX12 SUZ12 SYN1 SYNJ1 SYT11 TAF2 TBC1D26 TBC1D30 TCAIM TCF20 TESC TET3 THOC5 THSD7A TJP1 TLCD5 TMEM167A TMEM183A TMEM236 TMEM242 TMEM43 TMLHE TNFSF13B TOR1AIP2 TPD52L1 TPGS2 TRIP6 TRNAU1AP TRPM3 TUBB TVP23C-CDRT4 TXNDC17 TXNRD2 UBAP2 UBASH3B UBE2B UBE2G1 UBE3B UBL3 UEVLD ULBP3 ULK4 UNC45B UNC5CL UNC5D URM1 USP31 USP38 USP6NL UTP23 VPS53 WBP2NL WDFY3 WWC1 XIRP1 XKR6 XKR9 YTHDC1 YWHAQ ZBTB20 ZC3H12D ZCCHC14 ZDHHC15 ZFP30 ZIC5 ZNF101 ZNF135 ZNF251 ZNF286A ZNF385D ZNF397 ZNF546 ZNF561 ZNF562 ZNF618 ZNF621 ZNF665 ZNF704 ZNF747 ZNF875
